Paper: PMC9374486
Gene lists read by software from the paper's tables and supplementary files (Rummagene). Names were converted to human gene symbols, whatever the organism studied; row order is not kept.

Column: Data_Sheet_1.docx-2-Table_S3_The_sample_accession_numbers_of_acidic_and_neutral_soils_2
Caption: (AK) was determined by extraction with ammonium acetate. Basic soil properties are shown in **Supplementary Table 1**  Click here for additional data file
Genes (15): BBS9, C2, C3, C4A, C5, C6, CD82, CKLF, MIEN1, NUCLEOLIN, PLAC8, POLR3F, POLR3G, SUPT20H, TBL1XR1
